Source: Rummagene, which extracts columns of genes from supplementary tables. Genes are given as human symbols even where the study used another organism, and not in the table's order.

Genes (495): H2AC6, CLU, PHGDH, EFNB2, SOX9, ERAP1, CACNB2, SPTLC3, PSAT1, UNC5C, ROBO1, MSANTD4, NRP1, SOBP, TM4SF4, EPB41L1, SLCO3A1, RHOB, SEC11C, BTG1, PGBD5, CHN2, THSD7A, DECR1, GPRC5C, YPEL2, MKRN3, ZFPM2, RTN4R, SLAIN1, GPBAR1, SAMD4A, HABP2, ARHGEF26, CD47, SNCAIP, NIPAL1, GATM, SORD, CACHD1, RAB6B, CDH1, MMP2, MMP16, DGKH, C1orf116, SDK1, PCLO, ADAMTS16, CTNND2, TMCC3, DLK1, ST3GAL3, CLDN1, NANOS1, A2M, CTDSPL, TTR, KIF1A, SPP1, PRKX, SMC3, H2BC21, ADH1B, BMAL2, NLRP1, MEGF10, MGAT5, NETO2, EPS8, TENM4, ST8SIA3, SCD5, CYFIP2, MICAL2, PDGFRA, SHROOM3, FST, LPAR1, MECOM, PIK3AP1, MAPRE2, ALDH3A2, LRRC20, HRH2, SPR, BRSK2, ADAMTS15, APOL2, STAT4, IGFBP1, HCN4, PDGFC, F5, ADCY5, LPAR6, STXBP6, MAPK4, PROX1, GK, HSPA4L, NKX6-2, COMMD3, SERPINA1, PLIN2, SOX11, PLEKHB1, GALNT1, FAT1, CLDN18, SLC43A1, SNX22, PRLR, IGF2, TOX3, CALB1, MEIS1, DPF3, GRHL1, GPRIN1, ALB, NKAIN1, GLS, KCNH7, DACT3, WASF1, IL1RAP, SULT1C4, FGFR2, TUBB2B, AHR, ETV6, COBLL1, DPYSL2, ESPN, LOXL4, FREM1, ANPEP, SYT13, LAYN, SPATA13, PHYH, GUCY1A2, ECE1, JAG1, PPIP5K1, SAYSD1, HEBP1, AMBP, FOXP1, GNAQ, EFNA3, BEX1, METRN, PRDM5, NID1, PCDH17, FGB, PKIA, SLC16A10, PRPS1, CNP, ARHGEF3, SLC25A29, PPARA, MARCKS, SFXN3, NR2F1, CNKSR3, SLC38A4, GPR137B, TRNP1, SLC7A1, ONECUT3, PDE3A, HMGA2, NR4A2, BMERB1, PIGZ, ACVR2A, CGA, CITED4, CD74, TANC1, TSPAN13, THBS4, SCUBE3, GNAZ, SMOC1, SLC12A2, MAP6, CELF3, RCBTB2, GCA, TTYH1, MTMR7, LINGO1, SPIRE1, SNN, TBC1D8, CD302, SULF2, PRKAR2B, DHRS3, GCH1, MAP7D2, ONECUT2, BEND5, FKBP4, GSTA4, MMP11, SLC19A3, A4GNT, RAP1GAP2, NEDD4L, DHX40, SOX6, TMEM108, MAGI1, KBTBD8, CAST, NRAP, ST6GALNAC3, TGFBR2, OSBPL6, KLF3, RRAGD, SSX2IP, ATF7IP2, CLCN4, ATPAF2, MEX3B, CBX4, MGAT3, SPTSSB, INKA2, NCAM1, AKR1D1, RELN, RAP1GAP, RNF207, LRAT, AKAP12, SLC1A4, NR0B2, MFSD6, BGN, CHRDL1, MPP3, MAOB, APOC3, CLGN, SGK1, CCN2, PRSS1, VAT1L, ZNF697, ANXA4, SPATS2L, ETV1, ARID5B, TF, TRERF1, AHSG, WASF3, DPYSL4, FGF18, STAT1, IGSF9, SARM1, SSBP2, MLLT3, MAPRE3, MPZ, DYRK1B, COL19A1, TMOD1, CSPP1, NFATC4, KLHL8, DACH1, ANGEL1, EFNA5, INSM1, DCX, TGFB2, FGF9, GALNT2, CPM, SLIT1, RAB36, CNTN3, TFF3, PDK4, LRRN3, SFRP5, LZTS1, LEPR, PKNOX2, NOS1AP, HKDC1, SLCO4C1, SNAP25, DDIT4L, STEAP1, KIF3B, FAT4, PNRC1, HMCN1, F2R, TES, RAB3C, TUBA1A, COTL1, CP, KCNH8, PCDH19, FGD3, PPP1R1A, FHOD3, AGTR1, SLC4A4, ALDH4A1, RNF150, MIMS2, SCPEP1, TEX9, PRDM16, SOCS1, CDK14, PDCD4, PTPRT, L1CAM, COL2A1, DPYSL5, SIX2, GOLGA8B, CPE, EIF4E3, TMEM64, PAH, NR2F2, FGG, RAB22A, WNK2, APOA4, SIX4, AFP, GABRA2, ERLN, DUSP9, ATP6V0E2, NR5A2, CTTNBP2, PLCL1, RNF157, LIPC, REM2, AKAP7, BAALC, MEGF9, RFX7, ELOVL4, SRGAP3, AGT, FOS, GNB5, KIF21B, ARNT2, TSHZ2, LYST, NHSL1, B3GALT1, SOX5, GDAP1, PTN, BCHE, DYRK3, FRMD6, RGMA, DUSP5, NEURL1B, FRMD4B, OTUD7A, ZC3H12C, GP2, HK1, GAS2L3, CRB2, HDX, LYZ, HMGCS2, GRIA3, RAB37, MTTP, ZNF704, MPV17L, GPC3, LPCAT3, ING3, IRF2BP2, ARK2C, NRG3, HOXC4, PARD3B, RBM43, TMEM47, PRR7, NBEA, DKK3, PAQR8, SERPINF1, GLIS3, FBXL7, PDE11A, TMEM151B, SOX21, MATN2, GFRA3, IQGAP2, CD200, COL1A2, NOTCH1, PLCXD2, RND3, SERPINA5, GSTM3, SLC30A10, NT5E, CPT1C, ROBO2, ONECUT1, RBP1, EPHA6, RASSF9, CTSB, GPR153, EFEMP1, SEMA3D, PBX3, RBPMS, ICA1, FABP5, PGCKA1, CSMD3, TRIM46, PARM1, FABP1, ETNK2, PIK3R3, CD59, FAAH2, SHOX2, FGA, SERPINF2, SMAD3, UCHL1, MBNL2, CD300A, SVIP, SLC16A2, PPM1L, ABCA5, ATXN1, ITIH5, B3GAT1, LRRTM1, GNAI1, CD83, SPAG6, GALNT16, ARHGAP28, C1QL1, TP53INP1, ZNF703, RTN1, RNASET2, SIAH2, ADH6, BMAL1, GDPD5, SLC29A4, AIG1, AOPEP, SPSB4, CDH6, FOXA1, TSPYL5, TESC, PLD3, IL1RAPL1, SERPING1, DZIP1L, PLG, ELF3
Column: 41556_2022_1075_MOESM2_ESM.xlsx-1d-Unnamed_1
Caption: downregulated primitive-streak markers (GSC, CER1 and LEFTY1) (Extended Data Fig. 4a and Supplementary Table **1a**)  Summary of dynamic ATAC peaks and their annotated genes classified by differential expression between VFGs and PE samples

Genes (185): DLK1, GPRC5C, CTDSPL, CYFIP2, TSPAN13, KLF3, NHSL1, ROBO1, PHGDH, NEDD4L, PRPS1, A2M, PRDM16, MAGI1, ARNT2, RBP1, GNAQ, RBPMS, CPE, CBX4, CNP, DPYSL2, CSPP1, FGG, BTG1, TOX3, RAP1GAP2, NOTCH1, TP53INP1, ARHGAP28, PCDH17, PDGFRA, CGA, TMEM64, RAB22A, MGAT5, GLS, TES, SCUBE3, FGA, GCA, NID1, PLD3, TM4SF4, COTL1, EFNB2, AHSG, PIK3R3, PLG, DZIP1L, SERPINF1, FOXA1, CD59, CALB1, MEGF9, MTTP, FREM1, CDH6, CLDN1, HABP2, FGB, ST8SIA3, SMAD3, SOX11, GRIA3, SSBP2, TMEM47, SORD, MGAT3, SFRP5, MAPK4, APOA4, DUSP5, SPATS2L, TUBB2B, ESPN, HK1, SLC4A4, BGN, RHOB, DYRK1B, SERPING1, MARCKS, WASF3, NETO2, ZNF703, SGK1, GUCY1A2, FGF18, ALDH3A2, JAG1, PSAT1, CCN2, SMC3, BEX1, GAS2L3, METRN, SLC29A4, IRF2BP2, AFP, RTN1, ECE1, IGSF9, MIMS2, SERPINA5, SLC12A2, GATM, SHROOM3, BCHE, PLEKHB1, DHRS3, SPTLC3, DUSP9, SPSB4, GNAI1, TF, TANC1, SNCAIP, LINGO1, TUBA1A, UCHL1, B3GALT1, LIPC, SULF2, GALNT2, EPB41L1, B3GAT1, ACVR2A, SERPINA1, MECOM, PDCD4, IGF2, IQGAP2, KIF21B, TRNP1, FGFR2, TSHZ2, PAH, DKK3, TGFB2, GALNT1, LPAR1, TENM4, FRMD6, SLC25A29, COL1A2, SERPINF2, SPP1, ONECUT2, PNRC1, MMP16, DHX40, AMBP, STAT1, GPC3, WASF1, SNN, CDH1, KIF3B, NRP1, PROX1, ANXA4, TGFBR2, CTSB, F2R, FAT1, MMP11, CTNND2, ROBO2, DECR1, ANGEL1, ALB, TTR, WNK2, YPEL2, FST, HMGA2, CLU, SOX9, ZNF697, NR2F2, FOXP1, SDK1, COL2A1, AGTR1
Column: 41556_2022_1075_MOESM2_ESM.xlsx-1e-Unnamed_1

Genes (623): GASK1B, NALF2, SLC7A8, KIF20A, PAPSS2, CLEC2L, TNNC1, NODAL, HSD17B14, LHFPL2, SACM1L, FBLN2, MSX2, PPARGC1A, ZDHHC11, EPB41L4A, SFMBT2, RORA, SLC2A3, LCP1, TTN, ZNF808, WNT11, EDA, SYNDIG1, GREM2, CGN, TGIF1, SMAD9, TBX3, RGS6, CAPN12, EOMES, ARHGAP11B, AJAP1, IGFBP4, PAPLN, ZNF614, HCN1, TFPI, CST2, SLC13A4, SIRAL2, WNT5B, CUBN, XG, UNC93B1, DIAPH3, VWDE, PLEKHG4B, SOCS2, KCNJ6, TRDN, RHBG, ARRDC2, GMPR, RAB3IL1, C3orf80, KRT19, KIAA0040, TOR4A, KCNK12, TVP23C, BMP2, MXI1, AKR1C1, PLK1, MYLK3, MRM1, SLC16A5, AUNIP, PROS1, CYP26A1, GPT, SLC27A3, ITPR3, PDZD2, TUBE1, PITX2, MYL4, VWF, CCK, FBN2, NLRP7, SPARC, PABPC4L, PIK3R6, CD34, ACOX3, RAB31, HMX1, NEK2, SOAT2, TMC6, KAZALD1, SLC25A43, SPSB1, ACKR3, TMTC1, ZNF836, SLC3A2, SH3TC1, SYNE3, STK32B, TBX1, SERPINH1, PMAIP1, GPR176, CADPS2, SAMD1, KLHL14, RAB15, COLEC12, DOCK3, UNC5B, COL11A1, PTGDR, CDKN1A, ST6GALNAC2, NQO1, UST, GCNT4, AHNAK, GPC4, BMPER, PRKAG2, LGALS2, NRG2, ENPEP, TSPEAR, ZNF486, AGL, SERPINE2, LCN15, IFI16, TNFRSF11A, CD9, SEZ6L, IGFBP6, EVPL, CSPG4, ACOX2, SKA1, NRXN3, SERHL2, IHH, PTPN13, CYP4X1, SP6, ATP8B3, GPR55, ARHGAP31, GNB4, SLC35A3, FGD5, PLCB2, SBK2, MYCT1, RASD1, RASSF3, GATA5, LDB2, COL8A1, WNT16, RASSF2, ELF4, SLC29A1, SYNPO, PDE6B, ZNF611, VAX1, DCBLD1, L1TD1, MACROD1, ANKS4B, MPP1, MYOCD, RAB17, PTK2B, HAVCR1, LMO7, ITGA9, DPP4, MCM8, BMP4, MOK, RABL6, ERBB4, KLHL4, SOCS3, PNPLA3, CXCR4, WTIP, PLXNA4, CBX7, GAS6, ZNF90, GLYATL1, MYLK, VIPR2, SNED1, PTPRE, PSTPIP2, LDHA, HPX, LONRF3, CYB5R2, PCSK2, RASL12, PLXND1, NEK5, PDLIM2, ANXA6, DYNC1I1, GALNT6, F7, CDK6, RNF135, ADAMTS1, SALL1, PLA2G3, NCR1, RGS2, SLC7A5, TCHH, GRB10, PRKAB2, TRAF3IP2, RAB3D, FBXO6, MAPK10, STAT6, STEAP1B, CELF2, SLC25A18, N4BP3, GNB3, FMOD, PREX1, TMPRSS2, PPFIA4, C3, FRRS1, PFKP, DOCK8, GPR162, RBP5, LIN7A, KIF13B, QPCT, CRABP2, FERMT2, OTX1, FMO5, NIPAL2, CTSF, FGD6, SEMA5B, LIFR, SHD, LONRF1, BCL9L, BHLHE40, MYO9A, WDR72, PRDM1, ELMO1, CELF4, IQGAP1, SSUH2, RNASEL, TMEM232, LGALS1, ZIC2, ECHDC2, CCDC141, CER1, TMEM92, BCAT2, PRSS33, FKBP1A, EFHD1, SLCO2B1, ARHGAP24, ITGA2, TRPM2, SLC28A2, PLSCR1, HS3ST4, GATA2, PHYHD1, TEAD4, CHL1, MYOZ3, TRPV3, PCDH1, ITLN2, BAIAP2L2, FOLR1, HAS3, TRPC5, KHDC1, SPATA18, EVC2, PCDH8, ABCC4, SHISA5, UMODL1, CCDC80, PVR, MXRA5, TRPM4, MAMDC4, DGKB, CBLN1, CDH26, SP5, WDHD1, HLX, COMTD1, ADCY7, MRC2, SLC1A7, ID4, PAX6, TAFA4, GNG2, ENTREP2, NRG1, SYNE1, DNMT3B, HAPLN1, IRX4, HNMT, SLC26A2, ADD3, ACP3, POLH, S1PR3, RRBP1, FAR2, ANK3, SPRY4, GPD1, GALNT18, SAMD11, FA2H, C2CD4C, PROCR, PODXL, NQO2, DLEC1, KIF26B, ZNF354B, PLXNA2, ALS2CL, TMEM141, IGDCC4, MAF, SMAD6, TNFRSF1A, TRPC6, CST1, NFATC1, TMEM200B, GGT1, ANK2, THSD4, DSCAM, SLC27A2, DUSP4, CFTR, ARHGAP10, CTSV, GPRIN2, B3GNT7, ABHD15, TMEM106A, FOXP2, CCL2, ECM2, SNX5, SH3RF2, RAPGEF5, DOK4, ISL1, PCDH7, CENPA, MUC6, CCKBR, MYO10, NRP2, NFASC, APOC1, TMT1B, SLC4A11, GRIK3, CARNS1, UNC93A, ST6GALNAC1, SRGAP2, CCDC81, MIXL1, DDC, PAM16, SLC22A31, HESX1, ISG20, OXTR, TNFSF4, SERPINB9, SORL1, SLC9A1, ARHGAP27, KCNK5, PRRG4, COL4A1, PDE2A, GPR151, RERG, LY6E, GLT1D1, CACNG6, UNC13C, DIO3, COL23A1, CYP2D6, PPFIBP2, CABLES1, GPX2, HLA-DRB1, MSR1, CNTNAP2, SOX17, MGME1, ZIC3, CNIH3, FAM184A, CACNA2D2, NCCRP1, HMOX1, SPEG, FGF5, RNF125, JAZF1, SLC13A2, PIEZO1, GRAMD1B, SEMA3G, KEL, IL1R1, GATA3, FZD4, LOXL1, PPHLN1, GSTA2, KLHL6, SLC9A3, SLCO2A1, AKAP19, NFKBIA, TBX2, PACSIN1, ANKDD1A, MYOF, SLC39A8, B3GNT5, FRZB, CLCA1, PGF, RIPPLY3, LHX1, FAM167A, SEMA3E, ACOT11, SEMA4A, TUBA1C, CLDN19, CLDN11, AP1S2, SLC15A2, NOG, ESYT3, GLIPR2, RHOBTB3, GJA4, HSPB1, COL4A2, ZNF737, NOSTRIN, MSN, EGFLAM, ITGA7, DNMBP, PTPN5, GLYCTK, IQGAP3, ADM, TRPC4, MTMR11, PLCB3, HAS2, SHISA6, ST8SIA4, EMILIN3, TSKU, KCNG1, GAD1, USP6, RGS8, DKK1, OVOL2, EPHB3, ARHGEF15, CACNA1E, NRBP2, PODN, BFSP1, TLN2, CDK18, PIF1, RBM24, CRIPTO, WNT3, CST3, PITPNM2, FSHR, BMP8A, KITLG, KCNH3, RGS16, ANKDD1B, TMPRSS13, PLXDC1, RASGRF2, KLF8, CHD1L, IRX3, SV2B, NLRP2, GRPR, CYP1B1, LOX, CAPN2, EML2, LFNG, ITPKB, PKHD1, SLC12A8, OBSCN, PLCXD3, ZIC5, GRAP2, TMEM135, NTN4, KIF26A, DGAT2, CSF1, CYRIA, EPHB2, PALM, APBB2, MYO3B, CAPRIN2, ZC3HAV1, SEMA3A, SLC25A45, NPY, HTR1D, ADAMTS3, PALD1, IL17RD, MCF2L2, KDR, OTX2, ZAP70, TRAF5, PITX1, PDXDC1, BMP6, AKR1C3, TIAM2, KCNK10, TMEM243, SLC7A7, ENTPD6, ANKRD1, GIPR, ARAP3, RHOF, ZNF765, PLCG2, PROCA1, CFLAR, OVOL1, GJA1, TRMT44, GCNT1, DDHD1, ARL4D, ADCY2, FGFR1, FLT1, GTSE1, UGT3A2, SLC5A9, RGS5, S100A11, DAB1, LPIN1, TRPA1, RARG, GRIN2B, NXPH3, LYL1, ADAM28, PARVB, KCNK1, AMDHD2, SH3BP5, COCH, LRP8, EVX1
Column: 41556_2022_1075_MOESM2_ESM.xlsx-1f-Unnamed_1

Genes (226): UNC5B, C2CD4C, COCH, MAF, EPHB3, SLC7A7, SLC7A5, SLC25A18, MCM8, LPIN1, IGDCC4, MUC6, FKBP1A, ENTPD6, GSTA2, FERMT2, FGD6, TRPA1, MAMDC4, PLCB3, CACNA2D2, SPRY4, FAM184A, SLC2A3, CST1, MOK, FBN2, LMO7, ARHGAP24, SERPINE2, ENTREP2, TLN2, SHISA5, SMAD6, HSPB1, CD34, PROS1, OTX2, ZNF614, CXCR4, KRT19, PIEZO1, SPEG, S1PR3, PVR, TMC6, PLK1, PITX1, SOCS2, OTX1, SACM1L, BCL9L, PSTPIP2, L1TD1, DUSP4, TSKU, RAB15, FBLN2, ADM, NRBP2, SLC26A2, CST3, GTSE1, APBB2, IHH, CAPRIN2, NALF2, FMOD, CHD1L, MXRA5, SERPINH1, PDXDC1, HAS2, COLEC12, AHNAK, PREX1, WDHD1, BCAT2, ID4, LIFR, LOXL1, ITGA2, AP1S2, OBSCN, LHX1, COL4A2, ELMO1, ACOX3, VWF, DNMBP, CRABP2, PLXNA2, LCP1, ENPEP, MRC2, PTPN5, PAPLN, TMTC1, SERPINB9, AGL, RRBP1, SORL1, ARAP3, NQO2, ABCC4, PPHLN1, GLYCTK, SLCO2A1, ZC3HAV1, PFKP, PTPN13, GIPR, SLC35A3, TMEM141, SEZ6L, DNMT3B, GATA3, CYP1B1, F7, CNTNAP2, SRGAP2, BMP2, APOC1, RAB3D, LOX, SPARC, SALL1, BMPER, LY6E, EGFLAM, CCDC80, ECHDC2, DDHD1, LFNG, PCDH1, PRKAG2, GJA1, ANKRD1, IGFBP4, SOCS3, KIF13B, SP6, CDK18, SLC27A3, PPFIBP2, FZD4, TBX1, CGN, CRIPTO, ZNF611, EPHB2, TTN, CFLAR, EOMES, ADD3, WDR72, PGF, LDHA, MXI1, PNPLA3, ANK3, TGIF1, IQGAP3, TMEM200B, RHOBTB3, FMO5, SLC5A9, CLDN19, STAT6, NRXN3, PCDH7, KIF26B, ZIC2, SIRAL2, PODN, MYO10, SEMA3E, TMPRSS2, SNX5, PLXND1, LHFPL2, KEL, IQGAP1, GRB10, SMAD9, KLF8, CTSV, SLC7A8, S100A11, TNFRSF1A, FGFR1, SLC22A31, SOX17, CCKBR, PLSCR1, NEK2, SAMD1, MYO9A, GPC4, NQO1, KCNK1, PODXL, RAB17, ITGA7, SAMD11, COL4A1, WTIP, TBX3, TMEM135, ANXA6, CELF2, LONRF1, ERBB4, RGS2, DOCK3, GLIPR2, TUBA1C, SLC3A2, NFKBIA, DOK4, ZNF765, RABL6, PRKAB2, IL17RD, SLC29A1, DCBLD1
Column: 41556_2022_1075_MOESM2_ESM.xlsx-1g-Unnamed_1

Genes (165): CTDSPL, TANC1, CLU, NID1, SGK1, FST, PROX1, MMP16, TUBB2B, PAH, SNN, SMAD3, FGG, TGFB2, SORD, CTSB, COL2A1, STAT1, MEGF9, KLF3, SFRP5, CGA, MGAT3, METRN, GUCY1A2, RAP1GAP2, CBX4, NR2F2, RTN1, EPB41L1, MIMS2, B3GALT1, GPC3, CSPP1, RBPMS, TOX3, COTL1, SERPINA1, FOXP1, SOX11, IRF2BP2, NEDD4L, SPP1, TP53INP1, PHGDH, IQGAP2, DHX40, CDH1, MARCKS, DPYSL2, IGSF9, YPEL2, JAG1, ARNT2, AMBP, MMP11, SPATS2L, NHSL1, FGA, FREM1, DYRK1B, CCN2, LINGO1, ROBO1, LPAR1, AHSG, TF, SERPINF2, SPTLC3, PDCD4, FRMD6, CNP, MAGI1, SDK1, AFP, APOA4, FGF18, ZNF703, SNCAIP, KIF3B, SLC29A4, DKK3, COL1A2, CYFIP2, ALB, PRDM16, PNRC1, ANXA4, MTTP, B3GAT1, GNAQ, NOTCH1, HABP2, SLC4A4, ST8SIA3, ECE1, GPRC5C, HK1, SULF2, CLDN1, PCDH17, WASF3, SERPINF1, RBP1, PLEKHB1, PDGFRA, TTR, RHOB, FOXA1, TM4SF4, CDH6, MECOM, IGF2, BEX1, HMGA2, TENM4, GCA, CALB1, SPSB4, TMEM64, BGN, SERPINA5, SOX9, TSHZ2, ARHGAP28, NRP1, DUSP5, WNK2, TGFBR2, GAS2L3, SLC12A2, LIPC, MAPK4, CTNND2, BTG1, SLC25A29, FGB, ONECUT2, SHROOM3, ESPN, DUSP9, AGTR1, SMC3, ANGEL1, DZIP1L, GALNT2, FAT1, SSBP2, EFNB2, MGAT5, A2M, TES, PLD3, NETO2, DHRS3, GLS, CD59, FGFR2, GALNT1, ZNF697, TRNP1, KIF21B, PLG, DLK1, SERPING1
Column: 41556_2022_1075_MOESM3_ESM.xlsx-2b-Unnamed_1
Caption: induced in the absence of expansion (PE-not-PP1) (Extended Data Fig. 5a,b and Supplementary Table **2a**)  Summary of VFG-specific ATAC peaks and their annotated genes classified by differential expression between VFG and PE samples

Genes (187): IHH, TLN2, GJA1, CDK18, DCBLD1, CST3, GTSE1, SLC26A2, KLF8, PROS1, OBSCN, SLC7A7, WDR72, GLYCTK, PCDH7, COCH, LHFPL2, ANK3, EGFLAM, LIFR, CELF2, CAPRIN2, GATA3, CD34, DNMT3B, DDHD1, SERPINE2, FAM184A, SLC2A3, LY6E, LONRF1, ELMO1, MXRA5, EPHB3, CST1, APOC1, SALL1, TGIF1, HSPB1, PDXDC1, F7, TMTC1, CNTNAP2, NALF2, SEZ6L, TBX1, CFLAR, LPIN1, SOX17, SHISA5, LFNG, ADD3, DNMBP, PAPLN, KIF26B, ACOX3, TUBA1C, ZNF614, CXCR4, NRBP2, SAMD1, PREX1, SIRAL2, KRT19, SPRY4, MOK, GIPR, TBX3, EOMES, DUSP4, FZD4, LOXL1, C2CD4C, AGL, MXI1, SORL1, ADM, IL17RD, SAMD11, PCDH1, TMEM141, PVR, RRBP1, PLXNA2, PLXND1, AHNAK, WDHD1, GSTA2, BCAT2, PODXL, FMO5, KCNK1, VWF, PTPN5, ARAP3, TMC6, ZC3HAV1, NRXN3, ENTREP2, PGF, SRGAP2, FMOD, SOCS2, SERPINH1, BMPER, SLC25A18, MUC6, PPFIBP2, ERBB4, RAB17, CACNA2D2, LHX1, SEMA3E, CRABP2, MAMDC4, LCP1, IGDCC4, PRKAG2, FBLN2, RGS2, SMAD9, NEK2, CRIPTO, ABCC4, NQO1, NQO2, ANKRD1, FGFR1, ZNF765, ITGA7, SLC27A3, MAF, UNC5B, TRPA1, OTX2, BCL9L, SLC7A5, ITGA2, BMP2, SLCO2A1, S1PR3, OTX1, ZNF611, FGD6, APBB2, COL4A1, SACM1L, SLC3A2, RHOBTB3, SMAD6, DOK4, MYO10, CYP1B1, TTN, PODN, TSKU, CLDN19, PIEZO1, WTIP, TMPRSS2, SERPINB9, TMEM135, ANXA6, GRB10, PTPN13, GLIPR2, KIF13B, ID4, PPHLN1, PLSCR1, PNPLA3, L1TD1, CCKBR, NFKBIA, COLEC12, CTSV, MRC2, HAS2, SLC5A9, CCDC80, TMEM200B, PITX1, LMO7, ARHGAP24, EPHB2, CGN, SLC29A1
Column: 41556_2022_1075_MOESM3_ESM.xlsx-2c-Unnamed_1

Genes (11): SOX17, GATA3, TBX3, HHEX, GSC, GATA6, HNF1B, FOXA2, CER1, PDX1, ID2
Column: 41556_2022_1075_MOESM12_ESM.xlsx-Figure_2g-Gene_expression_relative_to_ACTB

Genes (33): ISL1, ANGPT1, ALB, LGR5, SFRP5, CYP3A7, ACTB, AFP, KLF5, FGFR2, NKX6-2, GSC, GLIS3, TBX3, SOX9, ROBO2, CDX2, SOX17, ONECUT1, FOXA2, CYP3A4, NCAPD2, HHEX, HNF4A, SOX1, ID2, PDX1, GATA6, CER1, FOXA1, SERPINA1, HNF1B, GATA3
Column: 41556_2022_1075_MOESM10_ESM.xlsx-Supplementary_Table_9-Supplementary_Table_9_Oligonucleotide_used_in_this_study
Caption: Oligonucleotide sequences used in this study

Genes (158): CNP, RHOB, DUSP5, FGB, IQGAP2, B3GALT1, TOX3, WASF3, RBPMS, WNK2, FREM1, ONECUT2, TTR, STAT1, FAT1, IRF2BP2, SHROOM3, DPYSL2, NHSL1, CDH1, A2M, CBX4, TENM4, SSBP2, PSAT1, DKK3, GAS2L3, TF, MMP16, GRIA3, DHX40, CSPP1, METRN, GPRC5C, NID1, KLF3, ACVR2A, MAGI1, CD59, PDCD4, LIPC, CTNND2, SNN, PNRC1, SERPINF1, DECR1, DYRK1B, LINGO1, SFRP5, TM4SF4, FOXA1, MAPK4, SOX9, NR2F2, DLK1, AGTR1, BCHE, SOX11, ROBO2, KIF21B, PRPS1, AMBP, TP53INP1, PAH, JAG1, CTSB, TGFB2, SDK1, GUCY1A2, ARNT2, SLC29A4, SORD, NOTCH1, NETO2, TRNP1, TMEM47, NEDD4L, SPATS2L, ANXA4, PROX1, GALNT1, ANGEL1, ROBO1, FGF18, YPEL2, SPSB4, SERPINF2, CDH6, RTN1, CTDSPL, MARCKS, CALB1, COL2A1, GNAQ, SMC3, IGF2, PLG, KIF3B, GATM, PLD3, EPB41L1, CCN2, CYFIP2, PLEKHB1, TMEM64, AHSG, TANC1, MTTP, B3GAT1, EFNB2, PRDM16, MGAT3, SULF2, GALNT2, GLS, ECE1, ESPN, CLU, BTG1, AFP, ZNF703, HMGA2, SNCAIP, SLC4A4, TSHZ2, GPC3, DHRS3, SGK1, TGFBR2, FRMD6, SERPINA5, ST8SIA3, PHGDH, CPE, RAP1GAP2, MGAT5, CGA, SPTLC3, COL1A2, SERPINA1, HABP2, SPP1, NRP1, DZIP1L, ALB, RBP1, CLDN1, BEX1, RAB22A, BGN, SMAD3, F2R, TES, FGFR2, MECOM, PCDH17, FOXP1, FST
Column: 41556_2022_1075_MOESM6_ESM.xlsx-5b-Unnamed_1
Caption: to specific genes (within 200 kb of the single nearest gene’s TSS) (Supplementary Table **5a**)  Summary of VFG expansion-specific ATAC peaks and their annotated genes classified by differential expression between VFGs and PE samples

Genes (260): PRUNE2, APLP2, KCNK12, CLTB, INSIG1, MYO10, SPOCK1, FAT1, PDHB, SERPINE2, NTN1, FOXQ1, CRMP1, FLVCR1, VCL, COL9A3, NUDT4, TNFRSF21, BBX, TAFA5, MAMDC2, RFK, STT3B, LZTS1, DACT2, MSN, PKM, HSP90AA1, GRAMD1B, AKAP12, GNAQ, EGF, SLC2A3, TIMP3, NFASC, NPC1, BOK, JUN, RNF152, ETV3, RNF19A, CMAS, HERPUD1, L1TD1, FLNB, SULF2, CACNA1H, ST8SIA4, CCL2, FAM174B, OPTN, PCTP, SLC16A5, HS6ST1, LRIG3, KCNQ2, BST2, CAPN2, PRKCQ, PORCN, VEGFB, CLMP, ZDHHC2, WDR44, SLC44A2, NEDD9, SEMA6D, CCNG1, SH3BGRL3, GAS7, SPARC, HMGA2, PTPRS, GREB1, CPE, NFATC1, BAK1, CBR1, MEIS3, PSME4, NXN, IGFBP2, CDC42EP3, SMAD3, UPP1, ANXA2, CTSV, CRELD2, LEFTY1, MGST2, SFRP1, CYP26A1, RNF130, GSC, TMSB4X, VASH1, CALM2, RTN4R, NFKB2, PDLIM1, CLSTN2, DUSP4, CAPG, TRIB1, HSPG2, GATA6, ARHGAP33, FRZB, RAB17, CRIPTO, GPR161, C3, FST, VLDLR, ANXA7, ELOVL5, COL1A2, HLA-B, FAM20A, DAAM1, OSBP2, BCAR3, PRKX, AGFG2, BCAT1, RAPGEF5, SLC37A1, GADD45A, TNFAIP2, ATP11B, PERP, NOG, MGST1, ACSL1, IGF1R, GRPR, KIF1A, PTN, IFITM1, GATM, CD9, NODAL, RAP1GAP2, FREM1, WFDC2, YWHAH, CDK6, CAMKMT, PDE4DIP, STARD4, INPP4A, SDF2L1, COL23A1, RGMA, PSAT1, LMCD1, SHANK3, BASP1, TDRD7, CDCA7, PPFIBP1, MIXL1, PALLD, TBC1D9, FGF17, WSB1, STC1, DIAPH3, EDA, GPSM2, ZIC3, PACSIN3, LGALS1, LITAF, NRP2, CCNG2, SETD7, CLDN1, UBE2H, TMOD1, AJAP1, DPPA4, PITX2, RGS8, FZD5, B4GALNT3, KCNG1, AGPS, PTGR1, FZD8, LRIG1, CER1, ACKR3, KLF6, S100A16, NOS2, HSPB1, TANC1, SOX21, STK38L, ADAM19, CLN8, RHPN2, BHLHE40, OXTR, TRAF5, HDAC5, IER3, PMEPA1, PCDH10, CLIP2, MYOF, LAPTM4A, IGFBP5, HOMER2, WLS, GNAL, LRRCC1, KIF26A, PIM2, ITGB5, CCDC71L, HELZ2, CALB1, MYL9, B3GNT2, LEFTY2, RNF8, CCDC90B, PAPSS2, TUBB2A, CDS2, KLF7, CWC27, MANEA, BMP2, ACTA1, EIF4EBP1, RAP2B, PLCE1, ITGA9, GABARAPL1, MSI1, ROR2, ARL4D, CNTNAP2, SMAD2, BNIP3, ARHGAP42, PODXL, NAMPT, MCCC1, UBAP2, GCNT1, ARHGAP40, CXCR4, ME2, RNASE1, GAB2, OTX2
Column: 41556_2022_1075_MOESM6_ESM.xlsx-5d-Unnamed_1

Paper: PMC10014581
